Paper: PMC8012390 (part 1 of 2)
Gene lists read by software from the paper's tables and supplementary files (Rummagene). Names were converted to human gene symbols, whatever the organism studied; row order is not kept.

Column: 41467_2021_22312_MOESM4_ESM.xlsx-Supplementary_Table_2-Supplementary_Table_2; 41467_2021_22312_MOESM4_ESM.xlsx-Supplementary_Table_2-Unnamed_4
Genes (194): GFOD1, MAMDC4, HDX, APBA1, GPM6B, TNFRSF19, MANEAL, HSH2D, MAP1LC3A, IFI6, RUFY4, SHC2, RCAN2, TRIM22, GPR15, CARMIL3, CCR9, GMPR, UBE2L6, GBP5, CYYR1, DLGAP1, TLR3, IFIT1, OTOF, OASL, IL12RB2, EPOP, ADAMTS1, H2BC12, DNAI3, BCL2L14, NTNG2, CORO2B, IKZF4, ZFYVE9, THRA, MMRN1, IGFBP4, DDX60L, SMAD1, HELZ2, MT2A, LGALS3BP, IL7, GNG4, FRMPD3, C1QC, NEXN, MACROD2, RBPMS2, SPSB1, LY6E, LRRC36, SOCS2, ZC3HAV1L, AGRN, LAMP3, FGF9, BCL2L1, RMI2, PDE4B, H2AC11, IFI44, CYP2J2, SLC27A2, LAP3, KCNK5, RNF213, ZNF462, PIM1, HERC5, SEMA3G, IFI27, B4GALT5, CHST12, TCN1, CHGB, CMPK2, FCRL3, ISG15, JAKMIP2, PDCD1, KLHDC7B, MB21D2, RIGI, C4orf50, LAG3, CD80, USP18, IFIT2, IFI35, FAM13A, H2AC6, CELSR1, HDGFL3, TTC38, TOX, SAMD9, REC8, NALF2, GBP1, TIGIT, PLSCR1, HERC6, EVC2, IFI44L, FAM221B, GNLY, VANGL1, PSAT1, PIK3R3, SIGLEC1, MTHFD1L, IFITM3, CA8, MYO3B, BCL2L15, BST2, C1orf21, DYNC2I2, STAT1, MX1, PDGFD, SLC4A10, SPATS2L, ZCCHC2, POGLUT2, ZNF683, PDGFRB, FAAH, KLRD1, FBXO6, EPB41L4A, DDX60, B3GAT1, CLDN5, JAKMIP1, H1-2, RDH10, DTX3L, LRRC32, OAS1, CISH, GPR171, TRIM2, CTDSPL, RAVER2, FBXO39, PAPLN, ANKRD33B, PLEKHG1, SAMD9L, XAF1, PRF1, ETNK2, TAP1, OAS3, CEACAM1, FBXL8, ETV7, RSAD2, EIF2AK2, ZBP1, NPDC1, IFIT5, EVC, STAT2, FOXP3, MAPK11, MX2, TRANK1, FHIP1A, PARP12, RTP4, IFIH1, TMEM178B, LIF, PRR29, APOL1, TGM1, IFIT3, PDCD1LG2, PARP9, GPR153, PGAP1, OAS2, TRIM25, EPSTI1, OLAH, DIXDC1, CASP7, GGT1, CLIP3

Column: 41467_2021_22312_MOESM4_ESM.xlsx-Supplementary_Table_2-Unnamed_6
Genes (419): TGM1, BCL2, LAP3, PSAT1, VAV3, LIF, APOL6, IFI44L, TRIM5, ADGRG3, IL15RA, CTDSPL, NR3C2, BIRC7, KLHL3, CHEK1, OAS2, ZFP92, GBP5, PDGFRB, IFI6, BCL2L15, ZFYVE9, MT1E, H2AC11, KLF8, SBK1, SPATS2L, CYP46A1, FGF9, PRR29, REC8, FCRL3, AGRN, ATP10A, IFI27, ZNF75A, POC1A, ADAMTS1, NAP1L3, SHC2, FAR2, FBXO39, TMPRSS3, ELOVL6, HAP1, IFIT2, BATF2, HSH2D, FLNA, CX3CR1, CDCA7, FSCN3, NCR3, TRANK1, RASGRF2, JAKMIP2, KCNK5, MT2A, PSTK, VANGL1, IFI16, GFOD1, HERC5, WDFY1, THRA, ISM1, SELPLG, CLMB, ANKRD22, IRS1, TULP4, PTPRN2, TAFA2, DCST2, GNLY, ALPK2, MX2, NEXN, BRCA1, ITGA4, TTN, TRIM22, TNFRSF10D, ALOXE3, SYNPO2, TRIM2, DSC1, TWIST1, PDCD1LG2, DYNC2I2, SH2D2A, STAT2, PGAP1, CHGB, EPSTI1, PARP14, H1-2, SCAI, POGLUT2, SAMD9L, IL7, MAPK11, SHISA5, CASP3, TRIM21, GTPBP1, IKZF2, RUFY4, GPR171, WHRN, RRM2, TIGIT, SLC16A10, SAMD9, TNFRSF19, ICA1, MICB, GBP1, IRS2, TRAFD1, XAF1, H2BC12L, PER3, PALS2, MX1, CNP, BUB1B, PBX1, BATF, PFN2, MOV10, SQLE, DLGAP1, LGALS3BP, CDC25A, PRDM1, NTNG2, OVGP1, CYYR1, C1GALT1C1, AKR1C2, NMI, EVC2, B3GNT9, IFI44, TTC38, CDHR3, H2BC12, TMEM178B, HDX, HDGFL3, IGFBP4, TTC8, ADAMTS10, SERPING1, UHRF1, MTHFD2, RSAD2, SPN, ACP2, CAMSAP2, SACK1G, AZIN2, PSME2, ZC3H12B, MANEAL, APOBEC3H, DCBLD2, LRP6, FABP5, IKZF4, TSPAN5, ZC3HAV1L, GNG4, SLC27A2, ADAR, PLEKHA1, ABCA13, NPDC1, CEP126, SIGLEC1, SPSB1, SMIM10L2A, PTPDC1, RNF213, LRRC32, DNMT3B, LRRC36, IFIT5, CD80, CD81, CENPV, MCM10, OSBPL5, TRPC1, LAMP3, GPR153, FFAR2, PIM1, CBLN3, PIK3R3, PIF1, SKA3, ESR2, TMEM8B, EVC, CCDC141, MAMDC4, TDRD7, MTHFD1L, FDXR, IDH2, GPR15, MFGE8, CFAP96, OBSL1, RDH10, TRIM14, GBP4, FOXP3, OASL, IFIH1, BMAL2, DDX60, IL12RB2, PDE7A, FBXO6, RIGI, PLSCR1, DTX3L, ZCCHC2, KLHL32, RMDN2, RMI2, CDON, DCDC1, TMEM140, UBE2L6, DIXDC1, LY6E, DPEP2, MPPED2, TOR1B, SYT11, IFITM3, TOX, PLAG1, KIAA1671, CEND1, FANCA, LAG3, ARHGEF39, ETNK2, GGT1, FRMD3, ITGB7, CISH, BST2, PDGFD, ARHGEF28, CDYL2, IRF7, DRAP1, ZBP1, PARP12, SP100, GLB1L2, C1QC, H2BC5, WNT7A, PAPLN, MID2, AIM2, MMRN1, RGCC, NUSAP1, SLC38A5, MYO1G, SLAMF6, PCK2, CCR9, PMCH, FAM111B, CMTM4, MYO3B, BCL2L1, IFIT3, BCL2L11, GLIS2, HELZ2, C4orf50, GDF10, H2AC6, ANKRD7, OAS1, FKBPL, PPFIA4, TTBK1, EPOP, RGS16, DTL, ISG20, GMPR, LGALS9, H3C10, PKIA, OLAH, ARHGAP32, APBA1, OTOF, TNS1, PAIP2B, EML5, USP18, GLB1L3, PRDX4, PARP9, ADGRE5, CSGALNACT1, FANCI, PIM2, IFI35, PML, C1orf115, PLEKHN1, PHPT1, WWC2, PSMB9, MSC, HERC6, SMAD1, ANKRD18A, CMPK2, RACGAP1, TPCN1, PCNA, RBMS3, SLC16A1, GPRIN1, FHIP1A, BCL2L14, KLHDC7B, SCD, TRIM46, JAKMIP1, ORC1, GCNT1, BAK1, EIF3L, CKAP2L, PRF1, CLDN5, SLC4A10, H2BC21, BUB1, CEACAM8, ACOT7, NRBP2, MAP1LC3A, IFIT1, SEMA3G, PDCD1, TCN1, CHMP5, POLH, CYP2J2, TLR3, TRIM25, CASP7, B4GALT5, PDE4B, CFAP210, MYB, ETV7, TPX2, OAS3, TAP1, EIF2AK2, KLRD1, B3GAT1, RTP4, DDX60L, SSBP2, E2F2, ESCO2, CXCL13, TMCC2, LDLR, TGM2, TSPAN6, FBXL8, CCR5, CHST12, ISG15, LENG9, USP30, PFKP, CARMIL3, E2F8, SOCS2, IFITM2, GPR160, SLC14A2, ARL6IP5, NAT14, SCNN1A, CD70, ASF1B, CEACAM1, STAT1, NUAK2, FAM169A, JPT1, KANSL1L, CDS1, CLSPN, ANKRD33B, APOL1

Column: 41467_2021_22312_MOESM4_ESM.xlsx-Supplementary_Table_2-Unnamed_10
Genes (419): TMCC2, CEND1, B4GALT5, ITGA4, CARMIL3, FAM111B, CLSPN, TAP1, TWIST1, LAP3, KLF8, JPT1, VAV3, TMEM8B, ISG15, SAMD9L, RUFY4, FCRL3, RBMS3, C4orf50, FHIP1A, GLIS2, RGS16, MICB, PSME2, FDXR, ETV7, MFGE8, JAKMIP1, CDYL2, PIF1, TTC38, C1orf115, AGRN, BUB1, RNF213, H1-2, SYNPO2, SERPING1, CASP7, NR3C2, TGM1, ANKRD7, SIGLEC1, KIAA1671, OASL, C1QC, GFOD1, SBK1, SLC16A10, HELZ2, CDS1, GNG4, FGF9, ACOT7, GLB1L2, MAMDC4, TTC8, IFITM2, ISG20, OVGP1, C1GALT1C1, CFAP96, CDON, H2AC11, ZFYVE9, GCNT1, IKZF4, H2BC21, WWC2, SKA3, MX2, MANEAL, MID2, CCR9, SCO2, APOBEC3H, FOXP3, CCR5, ETNK2, AZIN2, ANKRD22, PTPDC1, ZC3HAV1L, CFAP210, CDCA7, CHGB, PDE7A, OTOF, ABCA13, MYO1G, MOV10, CHST12, FAM169A, B3GNT9, FABP5, PMCH, ACP2, STAT1, ARL6IP5, EIF3L, OLAH, DSC1, PFN2, IFIT5, HAP1, SEMA3G, MAP1LC3A, DCST2, MT1E, ZNF75A, SMIM10L2A, HERC6, NAP1L3, HSH2D, TRIM14, FSCN3, PLAG1, BAK1, PSMB9, GBP4, SELPLG, BST2, APBA1, SCNN1A, PPFIA4, CYP46A1, ARHGEF28, TRPC1, CEACAM8, SOCS2, SCD, IFIT2, IFI6, NUAK2, ELOVL6, SAMD9, ANKRD33B, CYP2J2, H2BC12, B3GAT1, CEP126, ADAMTS1, SLC16A1, PSTK, RACGAP1, NCR3, ANKRD18A, IFITM3, PDGFRB, IRF7, PCK2, ASF1B, PDE4B, ALPK2, PBX1, PLEKHA1, DTL, CSGALNACT1, REC8, RSAD2, LGALS3BP, CASP3, ATP10A, ADGRG3, ZBP1, DIXDC1, CMPK2, JAKMIP2, OAS2, MAPK11, CD70, GGT1, SHC2, HERC5, TRIM5, MT2A, DRAP1, CBLN3, RTP4, TNFRSF19, FRMD3, MMRN1, THRA, LY6E, TRANK1, IL7, EVC, STAT2, IFI35, PML, FBXO39, CHEK1, TCN1, RASGRF2, PKIA, FBXO6, E2F2, SSBP2, CHMP5, NRBP2, FLNA, CCDC141, PER3, UBE2L6, APOL1, LAG3, TMEM178B, CD80, GPR171, BRCA1, BIRC7, BCL2L1, DDX60L, UHRF1, POGLUT2, FKBPL, VANGL1, KLHDC7B, CENPV, SPATS2L, NUSAP1, ADAMTS10, SLC27A2, IFI27, TMPRSS3, NMI, PIM1, MTHFD2, PIM2, LRRC32, EPOP, BATF2, GLB1L3, OBSL1, KANSL1L, PDGFD, GTPBP1, KLHL32, SP100, HDX, SACK1G, CXCL13, SPSB1, ITGB7, FFAR2, GDF10, BCL2L15, TRIM22, ARHGEF39, GBP5, DPEP2, KCNK5, PARP9, TRIM46, RMI2, PRDM1, ALOXE3, TMEM140, CLMB, TRIM25, PTPRN2, AKR1C2, IFIH1, MYB, TRAFD1, PHPT1, XAF1, PRF1, TAFA2, NAT14, NPDC1, CKAP2L, TGM2, OAS1, MTHFD1L, GPRIN1, IFI16, BCL2L14, LAMP3, CX3CR1, POC1A, IFIT1, IDH2, DCDC1, MPPED2, TULP4, GPR160, MX1, PRR29, LENG9, GMPR, ESR2, TRIM2, PSAT1, TLR3, PARP14, WDFY1, KLRD1, AIM2, CLDN5, CNP, SLC38A5, SYT11, ZFP92, PLEKHN1, SLC4A10, PAIP2B, POLH, FAR2, SLAMF6, SPN, BCL2L11, TTN, MCM10, SLC14A2, DNMT3B, KLHL3, LIF, ESCO2, EML5, MSC, IFI44, USP18, BATF, IGFBP4, TSPAN5, PFKP, ICA1, PARP12, H3C10, DLGAP1, PGAP1, TDRD7, CDC25A, LDLR, SH2D2A, E2F8, TNFRSF10D, DDX60, PDCD1LG2, GPR153, TSPAN6, GBP1, OAS3, ZC3H12B, PCNA, GPR15, BMAL2, CAMSAP2, BUB1B, SHISA5, LRRC36, LRP6, CDHR3, DCBLD2, TOX, PLSCR1, H2AC6, EVC2, PAPLN, FANCA, IRS1, CYYR1, ADGRE5, CEACAM1, IKZF2, TRIM21, DYNC2I2, RRM2, CTDSPL, ZCCHC2, RGCC, TTBK1, NEXN, IFI44L, TIGIT, PIK3R3, FANCI, EPSTI1, PRDX4, APOL6, ARHGAP32, IFIT3, NTNG2, SQLE, CD81, CMTM4, TPX2, TOR1B, SCAI, CISH, OSBPL5, EIF2AK2, SMAD1, ISM1, ORC1, RIGI, ADAR, PDCD1, BCL2, TPCN1, WNT7A, RDH10, HDGFL3, IL12RB2, FBXL8, DTX3L, TNS1, IRS2, IL15RA, MYO3B, WHRN, USP30, H2BC5, LGALS9, H2BC12L, GNLY, RMDN2

Column: 41467_2021_22312_MOESM4_ESM.xlsx-Supplementary_Table_2-Unnamed_12; 41467_2021_22312_MOESM4_ESM.xlsx-Supplementary_Table_2-Unnamed_16
Genes (65): EPB41L4A, LGALS3BP, SPATS2L, NPDC1, STAT1, IKZF4, MACROD2, APBA1, TMEM178B, IFI44L, USP18, HSH2D, LIF, CMPK2, IFIT3, RFPL2, LAMP3, CARMIL3, APOL1, TGM1, BCL2L14, TRIM22, ADAMTS1, EIF2AK2, TRIM25, PARP9, DIXDC1, DDX60, HDX, LY6E, SOCS2, EPSTI1, OAS3, FAM13A, MCOLN3, MB21D2, SMAD1, IFI27, IFI44, CORO2B, RSAD2, PDCD1LG2, DLGAP1, CELSR1, HDGFL3, SAMD9L, ISG15, MX1, ETV7, ZFYVE9, CEACAM1, CYYR1, MAPK11, XAF1, HERC5, IFI6, HELZ2, HERC6, CISH, CD80, PDE4B, PIM1, OTOF, H2BC12, PGAP1

Column: 41467_2021_22312_MOESM4_ESM.xlsx-Supplementary_Table_2-Unnamed_24
Genes (560): GFOD1, ADAR, PIM3, RPS14, TMEM156, CKS2, LGALS3BP, FBXO6, LRRC32, TULP4, PDE4B, ITGA4, RGS16, POGLUT2, SOAT2, SNX22, FAM169A, HES4, DNMT3B, PML, TOMM7, ZC3H12B, ZNF462, CEACAM1, PGAP1, CDC14B, AGRN, IKZF4, H2AC6, FBXO39, KLHL3, DNAH8, DLGAP1, MTHFD2, TAFA2, TRIM25, RNF213, BUB1B, WARS1, CIMAP1B, MCM10, CCDC24, SLC22A17, MYBL2, CTH, ZCCHC2, CDK14, SOCS2, RRM2, CDHR3, JUP, CD79A, EVC2, SCN3A, KCNC4, SLC5A10, TRAFD1, OSM, IRF7, BACE2, SLC38A5, PRR29, PLAGL2, IFITM2, TNS2, OR7D2, TNFRSF4, TRIP6, TMEM272, SPAG8, NEXN, CEND1, DDX60, MAPK11, CENPM, FSCN3, WNT7A, CDKN2C, TNXB, HERC5, MB21D2, USP18, E2F1, JAKMIP3, SLC4A10, H1-0, SPATA21, ZFP92, CARNS1, REC8, RPL4, PTPDC1, RTP4, ACP2, FAM111B, DNAH6, SLC16A1, CLCN4, SPSB1, CHST12, APOL6, PLS3, SAMD9L, PFN2, DTX3L, C3AR1, KLHDC7B, ARG2, H2BC12, HDX, RNF175, TTC9, IFIT1, TDRD7, EPSTI1, TMEM178B, NOL3, RNF207, SLC16A10, CISH, IL15RA, IFIT5, GCH1, BIRC3, EVPL, EPHB2, IFI44L, ATP1B1, HELZ2, MTHFD1L, HERC6, PAX5, FMNL2, FANCL, IFITM3, H1-2, IL12RB2, TMEM140, IRF4, MX1, CD79B, SHC2, AXL, FFAR2, PBX1, GGT1, AIM2, ZNF608, UBE2L6, FCRL5, PLS1, SYDE2, MS4A1, RASGRP3, HESX1, GTPBP1, XAF1, NAP1L3, C14orf132, C3orf52, AZIN2, LGALS9, ADAM11, ZNF439, GNG4, HRK, TOX, CLDN5, RDH10, ZNF347, NT5C3A, CCDC187, PMCH, NUSAP1, SEMA3G, BRCA2, CXCL11, GCNT1, CYYR1, EPPK1, PTH2R, TNFRSF19, NAA16, EIF2AK2, PCK2, AFAP1L1, SERPING1, RFPL2, ATP9A, CLSPN, APBB1, CHPT1, NAT14, ADAM22, APBA1, CYP7B1, CPNE5, PPFIA4, MT1E, BANK1, BCL2L15, VAV3, GPR171, ADCY1, RFESD, KIF11, SQLE, FAR2, PLEKHH2, CDC25A, POU6F1, OTOF, CNP, EPB41L1, MDK, TRIM22, MOV10, PRDM5, CASP5, CSGALNACT1, TNF, FHIP1A, IFIT3, C1GALT1C1, TNFRSF13C, USP46, KNL1, SH2B2, DEPDC7, ISG20, H2BC5, DUSP5, TNFRSF11A, IFIH1, RADX, PARP14, SAMD4A, CNN3, ANKRD6, SCD, MYOM1, HDGFL3, DCDC1, H2AC11, TMEM220, JPT1, STARD9, ETV7, MRPS18B, SAMD9, GPR153, HAP1, NRP2, ACCS, RASGRF2, LAG3, CD22, TRIM2, CDKN2B, THRA, FRMD3, HSH2D, DPYSL4, NR2F6, CDYL2, DTL, NRCAM, CD59, CXCL13, IFI44, TIGIT, RUFY4, IFI6, RBMS3, BST2, EXOC3L1, CRYGS, EML5, APOL1, CASP7, ANKRD33B, SDC3, PIM2, B3GNT9, CHEK1, RPS3A, GKAP1, TYMP, TRANK1, DRAP1, TLR3, CD24, OAS1, MAMDC4, MANEAL, DENND2C, ZNF491, FGF9, SMAD1, MYO1D, B4GALT2, ZFYVE9, DST, DDX60L, FANCA, TWIST1, SP100, MLC1, LMO7, TRIM66, FAAP24, LAMP3, TTC21A, FPR3, EBF1, ISG15, TRIM5, EEF1B2, CTDSPL, RPL7, ZNRF3, WWC1, PARP12, APOBEC3A, CD274, MMP28, PHLDA3, IFI16, TMEM67, RGS13, TGFB3, PDCD1, SOBP, CMTM4, SWAP70, RRAS, PCDH9, OLAH, PCNA, IFIT2, PJVK, TNFSF10, CYP46A1, LRRC36, ARHGEF12, PLXDC1, HSPA1B, CCR9, NRBP2, SIGLEC1, CACNA1A, DDX43, BCL2L14, EPB41L4A, CDS1, PYGM, PSAT1, STRADB, FCRLA, BMP4, TRPC1, KLKB1, TCF7L2, OAS2, GBP4, PSD3, PDCD1LG2, UTRN, GPR15, KCNH8, DCST1, FCRL3, RTKN2, PALS2, KRT2, MT2A, GYPE, LAP3, MX2, ICA1, BMAL2, SMIM10L2A, ADGRG3, CHMP5, WDFY1, HSF2, DLG2, PLAG1, DHX58, RELB, DPEP2, HPSE2, KLHL14, B4GALT5, CLNK, MMRN1, TCN1, BRCA1, TNFRSF10D, H2BC12L, C1QC, STAT2, IFI27, CDKN1A, TLR1, IGFBP4, KLHL32, TTBK1, HDAC9, BLVRA, ARHGEF4, EPOP, PLSCR1, CEP126, BAG3, CMTM6, FABP5, MACROD2, ADAMTS1, COCH, KIF4A, PARP9, CD80, DYNC2I2, PIK3R3, SLC27A2, EIF3L, ABHD1, GBP1, MID2, SLC18A2, CMPK2, ASF1B, EPB42, RBPMS2, CHGB, KRT72, TRIM69, OVGP1, FKBPL, CAMSAP2, FDXR, GARNL3, IGLL5, TMEM51, TENT5A, ANKRD7, LRP6, CKAP2L, TBK1, FAM13A, KIF5A, IFI35, RMI2, DENND2A, LY6E, RGCC, CBLN3, DIRAS1, CD40, UHRF1, ABCD1, IRGM, POU2AF1, TLR5, IKZF2, TMEM200A, E2F2, FANCI, PSTK, GMPR, FAM178B, CHN1, NMI, TGM1, PSMB9, ZBP1, ETNK2, ZC3HAV1L, PNPO, SPTBN4, BUB1, RIMS3, CD19, STAT1, IL7, SYNPO, EVC, CELSR1, OASL, SELP, BATF2, CELA1, SAT1, FBXO15, LIF, VPREB3, TPX2, SLC2A5, DIXDC1, E2F8, C1QA, MAP1LC3A, ZNF75A, TNS1, LENG9, CYP2J2, SYT11, NCF4, RIGI, C1QB, MYD88, NPDC1, FOXP3, FBXL8, NCAPG, SPATS2L, ZNF69, CORO2B, ANKRD22, PDE7A, CARMIL3, ZFP28, CDCA7, PRKG1, CDON, TGM2, CCL2, ALOX5AP, KLF8, SYNC, PIM1, GDF10, LRRC3, MYO16, AKR1C2, NALF2, PLEKHG1, GCNT2, OAS3, DCBLD2, ESR2, PRDX4, KCNK5, CD72, PSME2, VANGL1, TRIM14, RSAD2, LTA, ZNF846, EBF4, CAV1, CXCL10, PDZD2, TRIM21, KANTR, FAM20A, H2BC21, TAP1

Column: 41467_2021_22312_MOESM4_ESM.xlsx-Supplementary_Table_2-Unnamed_28
Genes (570): CMTM4, SPATA21, PARP12, PLS3, KIF5A, C1QC, EPB41L1, MYO16, BCL2L14, SLC16A1, HSF2, C14orf132, DTL, HAP1, OTOF, PARP9, CD274, ANKRD33B, PDE4B, HELZ2, PLS1, IFIT3, PLAG1, KRT2, ACP2, CARNS1, DRAP1, TNS2, LAP3, GPR153, PAX5, JUP, CD80, DPEP2, CDHR3, ZNF75A, FCRL3, BANK1, CNN3, ABCD1, HESX1, CDK14, OLAH, CKAP2L, H1-2, CASP5, MLC1, SEMA3G, FAM169A, CASP7, CARMIL3, TOX, CEACAM1, MT-ND4, SAMD9, KLHDC7B, H2BC21, HDX, E2F1, H2BC5, NAA16, PMCH, RMI2, TYMP, SLC38A5, CHGB, KCNK5, OAS1, CLDN5, FHIP1A, FAM111B, IFIH1, RBMS3, SAMD4A, TNFRSF11A, POGLUT2, LY6E, KLF8, SHC2, PSAT1, IFI27, TMEM220, NCAPG, PDE7A, WARS1, DTX3L, USP46, EIF2AK2, EVC, BMP4, FSCN3, MDK, KIF4A, SELP, ANKRD7, IGLL5, CD22, CDKN2B, IL7, TGM2, B3GNT9, CMTM6, BRCA1, NEXN, UHRF1, IL15RA, PJVK, RFPL2, FOXP3, RRAS, OSM, MT-ND5, TRIM2, CCDC187, FAM178B, PSTK, IFI16, IL12RB2, CNP, DDX60L, ADAM11, TRIM66, FANCL, PARP14, TMEM67, GCH1, HDGFL3, ACCS, WNT7A, FRMD3, NRCAM, ITGA4, CHMP5, PDZD2, GYPE, B4GALT2, EPOP, PDCD1LG2, SPATS2L, LGALS3BP, VPREB3, GBP1, KANTR, PSMB9, TCF7L2, MAPK11, IFI44L, AIM2, COCH, TRIM69, ESR2, SIGLEC1, ZNF491, PRKG1, CLCN4, RGS13, PLEKHH2, MX1, MCM10, STRADB, SLC5A10, IKZF4, SERPING1, TNFRSF4, ZFYVE9, TMEM156, FCRLA, APOL1, CDON, RIMS3, FAR2, CPNE5, H1-0, KIF11, RGS16, ARG2, TNF, RPS14, TMEM200A, MT-ND4L, DIRAS1, CKS2, IRF7, AFAP1L1, PLSCR1, PDCD1, TOMM7, HES4, NRP2, APBB1, SCN3A, ADCY1, PCDH9, OAS3, CYYR1, TRANK1, ZNF347, MANEAL, SQLE, EML5, FAM13A, ABHD1, XAF1, B4GALT5, TMEM51, TNFSF10, DCDC1, SLC18A2, PRR29, MTHFD2, PBX1, LMO7, UBE2L6, C3orf52, FCRL5, FBXO6, FGF9, NR2F6, RPL7, SOBP, C1GALT1C1, GFOD1, CEND1, RUFY4, POU6F1, CXCL11, SYNC, RTKN2, ZNF608, ETV7, CDKN1A, CDCA7, MAP1LC3A, MB21D2, ADAR, NAT14, FAM20A, GMPR, FFAR2, KLHL32, IGFBP4, MT2A, SYDE2, CBLN3, PLEKHG1, EPPK1, CHEK1, DLG2, RBPMS2, WWC1, AZIN2, LTA, TAP1, TIGIT, CYP7B1, MT-CO3, ZFP28, SLC27A2, MT-ND2, SMAD1, CXCL13, MT-ND1, AGRN, MMP28, ZBP1, DEPDC7, RRM2, PIM3, MS4A1, BCL2L15, NT5C3A, ATP1B1, LENG9, SH2B2, GGT1, TRIM14, REC8, DNAH8, SLC4A10, HDAC9, RNF213, DCST1, TRPC1, C1QB, JPT1, SWAP70, KLHL3, IFITM3, CELA1, TGFB3, NUSAP1, TNXB, DCBLD2, BATF2, BUB1B, SPTBN4, FAAP24, MMRN1, IFI35, HSPA1B, C1QA, MYD88, FANCA, CCR9, VAV3, ZNRF3, SLC22A17, SNX22, IRF4, EVC2, PPFIA4, E2F8, SYT11, CENPM, PNPO, ADGRG3, EPB41L4A, IFIT1, SCO2, TAFA2, GCNT2, FBXL8, EEF1B2, SP100, CXCL10, MRPS18B, MYBL2, ARHGEF12, OVGP1, BAG3, UTRN, RASGRF2, NAP1L3, RIGI, CELSR1, ZFP92, NPDC1, CHPT1, BMAL2, SOCS2, DENND2A, LRRC32, EPB42, GKAP1, CHST12, TLR3, APBA1, MACROD2, NMI, WDFY1, RASGRP3, DIXDC1, ZNF69, CTDSPL, FANCI, SLC16A10, EVPL, FABP5, LAMP3, ETNK2, TULP4, ATP9A, TNFRSF10D, RFESD, RTP4, ALOX5AP, KCNH8, KNL1, PCK2, DLGAP1, VANGL1, CD72, TTC21A, RDH10, TRIM21, TLR5, SAT1, HRK, TBK1, DNMT3B, EBF4, GPR15, TPX2, BACE2, OAS2, TLR1, GDF10, SAMD9L, TMEM178B, GBP4, ZC3HAV1L, MT-ND3, CCL2, ADAMTS1, MT1E, MYO1D, RSAD2, CDYL2, ZC3H12B, LRRC3, TNFRSF19, TMEM140, CAMSAP2, PTH2R, TNS1, HPSE2, DUSP5, HSH2D, IRGM, PIK3R3, FMNL2, TWIST1, AXL, GARNL3, AKR1C2, CTH, OASL, CHN1, NCF4, SCD, MOV10, RPL4, RELB, TRIP6, CACNA1A, MID2, ANKRD22, CD40, H2AC6, DPYSL4, BIRC3, MX2, SDC3, ICA1, TCN1, ANKRD6, BRCA2, LRP6, CD79B, KLKB1, CDC14B, PCNA, CSGALNACT1, CORO2B, RGCC, PTPDC1, IFI44, CRYGS, PSME2, SPSB1, TTC9, ZNF462, HERC5, TTBK1, E2F2, MAMDC4, DST, GCNT1, MYOM1, NRBP2, ISG15, POU2AF1, PLAGL2, ZCCHC2, H2BC12L, PSD3, KLHL14, PRDM5, DENND2C, ADAM22, RNF207, CEP126, RADX, TRAFD1, EXOC3L1, H2AC11, EBF1, CYP2J2, PFN2, CD79A, DHX58, PRDX4, FBXO15, CAV1, EIF3L, DDX43, PML, PLXDC1, CLSPN, JAKMIP3, STAT1, THRA, FKBPL, OR7D2, KRT72, PHLDA3, CDS1, CDC25A, FDXR, RPS3A, GNG4, TENT5A, IFITM2, BLVRA, USP18, H2BC12, CLNK, TGM1, APOBEC3A, KCNC4, BUB1, HERC6, FPR3, CIMAP1B, MT-CYB, TMEM272, LIF, SYNPO, PGAP1, ARHGEF4, CDKN2C, IKZF2, EPHB2, IFIT5, GTPBP1, IFIT2, LGALS9, CCDC24, CYP46A1, TRIM22, C3AR1, TNFRSF13C, TRIM5, SPAG8, DDX60, APOL6, CISH, BST2, PIM1, ASF1B, SMIM10L2A, CD19, STAT2, ISG20, MT-ATP8, EPSTI1, TDRD7, GPR171, SLC2A5, CD59, DYNC2I2, NALF2, PYGM, LRRC36, IFI6, PIM2, FBXO39, MTHFD1L, SOAT2, DNAH6, CD24, MT-ATP6, RNF175, TRIM25, ZNF846, CMPK2, STARD9, ZNF439, NOL3, LAG3

Column: 41467_2021_22312_MOESM4_ESM.xlsx-Supplementary_Table_2-Unnamed_30; 41467_2021_22312_MOESM4_ESM.xlsx-Supplementary_Table_2-Unnamed_34
Genes (107): NOTCH4, CDO1, CIMAP2, COBLL1, EPOP, TCF4, RHEX, PID1, KLHL33, PROC, SBK1, FAM13A, FCGR2B, CARMIL3, GZMH, DIXDC1, JCHAIN, TMEM178B, FAM221B, CEACAM1, JADE3, EPSTI1, PATL2, PDGFD, LRRC36, IRF8, LAMP3, KLRD1, SCAMP5, TSPAN13, CLEC4C, P3H2, ERLN, PAPLN, CACNA2D2, B3GAT1, GPM6B, DNAI3, RCAN2, ITM2C, APOL1, CYYR1, DERL3, SERPINF1, GUCY2D, CXXC5, CA8, USP18, HDGFL3, PTPRS, PMP22, EPB41L4A, TNFRSF21, ARHGEF28, FRMPD3, MZB1, NRP1, MYO3B, GNLY, KCNK10, SPNS3, PPP1R14A, DNASE1L3, ADGRE3, SOCS2, ETV7, MYCL, APP, IFI27, TBC1D9, PARP9, ASPNAT, SCT, C1orf21, SH3RF2, TTC39A, BLNK, IFNG, PTCRA, SLC22A16, PRF1, ZNF521, TBX21, MAMDC4, PIM1, SLC7A11, DLGAP1, NTNG2, APBA1, PLD4, EPHA2, FCRL6, RUBCNL, NKG7, PPM1J, ADGRG1, LILRA4, BCL11A, TNNI2, SLC41A2, MAPK11, WASF1, SCN9A, ADAMTS1, GLB1L2, SPIB, LONRF2

Column: 41467_2021_22312_MOESM4_ESM.xlsx-Supplementary_Table_2-Unnamed_36
Genes (497): PSD3, LY96, PPP1R17, TRIM22, IFI16, KMO, IFIT3, BLVRA, MYOM1, RAB7B, P2RY6, CES1, CORO2B, DTX3L, CRYM, DDX60, ZFP2, THRA, NRP2, ABCD1, NCF4, SPIB, IFI27, H2BC12, ZFP28, HACD1, ANPEP, DLG2, IFITM3, CD40, MEF2C, TNNT1, SIGLEC6, RHEX, CDKN1A, TCN2, CARNS1, NAMPT, CMTM6, UBAP1L, KCNA5, RAB39A, SLC31A2, SEMA3G, LY6E, DENND5B, CIMAP1B, ZNF491, TRPM4, CNTLN, STAC, PDK4, TLR7, SYNPO, TTC21A, RUBCNL, PIK3AP1, KCTD19, MOXD1, TLR10, FAM229B, IFIT2, KIF5A, LRRC25, FBXO39, PBX1, MARCKS, POU2AF1, TCF7L2, SNX22, RRAS, PACSIN1, FAAP24, BANK1, HFE, FMNL2, TLE1, MRAS, SASH1, ATP8B4, PRMT2IP, ISG15, LIMCH1, LYL1, DAPP1, ASAP2, PARP9, TDRD7, HESX1, LGALS9, HERC5, BRCA2, LAP3, PPM1J, TOMM7, HVCN1, LRRC4, TRIM25, ZNF846, CD79B, TTC16, TENT5A, PAX5, PYCARD, EPSTI1, SERPING1, COL9A2, SLC15A3, FFAR2, OASL, COCH, DLGAP1, KLHDC7B, CDC42EP4, CD79A, NID1, SWAP70, MSR1, FCRL5, MOB3B, CCR1, NPDC1, IKZF2, TCF4, LAIR2, TNFRSF21, SIGLEC1, ZNF69, NIBAN3, JCHAIN, PCDH9, TNFRSF10D, MGLL, TMEM51, SOAT2, IL1RN, TYMP, ABTB2, MYD88, PMP22, LST1, LAMB2, SLC2A6, SPATS2L, IFI44L, D2HGDH, GCNT2, EMP1, PLSCR1, C14orf132, STAC3, FUCA2, CDC42EP2, BTK, RPS6KL1, SMPD3, CPED1, MYO10, KRT2, CD8A, RHOBTB2, CD22, DHX58, FCRLA, GGACT, TMEM154, APOBEC3A, HRH1, PNOC, JAKMIP3, MTHFD1L, OAS1, TRIM36, SCIMP, P3H2, GPBAR1, CAPG, HRK, CACNA2D2, PXDC1, TNFSF10, FCRL1, JADE3, GAPT, RELB, CHN1, TNS1, HLA-DMB, ABHD1, ZNF618, FAM149A, SP100, IRF8, WDFY4, NEXN, HDAC9, PHACTR1, TNFSF13B, CLNK, VAV3, ASPNAT, CTSF, HS3ST1, TAFA2, DIPK1B, WARS1, SAMD9, MACROD2, SPI1, MZB1, EPHB1, TKTL1, CD200, GMPR, VAMP1, CASP5, BIRC3, DMXL2, RAB11FIP1, IRF7, RAD51AP1, ANKRD22, MT2A, CBFA2T3, RARA, RET, IFI6, CD74, BATF2, GNB4, EML5, RMI2, PLCG2, CLEC4F, MX1, CLCN4, NFKBIE, ITGAX, TNFRSF4, PLD4, MRPS18B, ADAP2, LRRK1, RASGEF1B, PARP14, ZNF471, UBE2L6, ZNF608, LRP6, ADAM28, FRMD3, CD24, TPPP3, ALOX5AP, STAT2, PDCD1LG2, LIF, CSF2RB, OAS2, SLC29A1, KDM1B, ALOX5, KCNH8, SEPTIN3, FPR3, DENND2A, UNC93B1, KYNU, ZBTB46, ADAM22, LY86, RNASE1, TNNI2, LILRB4, TRPM5, AKR1C2, CLEC4C, SLC22A16, AKR1E2, CCR3, KLRF1, CD80, APBB1, CST3, LYN, GCNT1, TRIO, SECTM1, MN1, GRN, PDZD2, TCL1A, PHKA1, AXL, HLA-DRA, BLNK, CORO1B, PSTK, SCRN1, TOR4A, P2RY14, APBA2, EPHB2, CD19, EVPL, PCYOX1L, PALS2, SRC, IFI44, SDC3, HOMER1, C3, KHDRBS2, OTOF, FCGR2B, IRF4, PAFAH2, HMOX1, GSN, FAM178B, LRRC3, HAP1, BST2, H2BC5, PLTP, CDK14, CHMP5, EIF2AK2, ANO5, VPREB3, PPP1R14A, MYO1E, WASF1, ZNF703, MX2, CASTOR2, VAV2, ADHFE1, CHST2, DPYSL4, ABCB4, SCT, PKIG, HERC6, XAF1, IGLL5, LAMP3, ANKRD33B, MS4A1, CXCL16, CXCL10, ZNF860, USP18, GBP1, CNR2, MYOF, OSBPL10, TIMP1, COL19A1, CDKN1C, IL4I1, HELZ2, FAM167A, NMI, PARP12, NRCAM, EPHA2, STAT1, LGALS3BP, RETN, TLR5, TUBB6, ASPHD2, TIGIT, FKBP9, CNN3, IFIH1, RSAD2, RTP4, TGM2, MYCL, CCR4, DHRS9, SNX8, TSPAN13, RUFY4, FGD2, TP53I3, CTTNBP2NL, JAG1, CTSZ, PYGM, MS4A4A, RIGI, ABCA1, PGAP1, TNFRSF11A, GKAP1, NT5C3A, TASL, LRRC32, SPTBN4, MROH8, HSH2D, CDON, KLHL32, BCL11A, ARHGAP23, IKZF4, TBC1D9, SCN3A, BATF3, OAS3, KLKB1, IFI35, TMT1A, ICA1, FBXO15, C5AR2, NADK, MYO7B, BCL2L14, SORCS3, TNS2, IFIT1, EAF2, YBX3, TNFRSF13C, SUOX, DMD, TRNP1, FSCN1, CMPK2, SLC49A3, CTSH, ZNF439, PHLDA2, TIGD3, MTCL2, EPB41L3, KLHL14, IRF5, SAMD4A, RASGRP3, SAT1, SH2B2, CELA1, CD72, CTSL, GNA15, CNP, HLA-DOA, GUCY1A1, SLC41A2, SAMD9L, CD180, FCER2, COBL, CKB, IFIT5, JUP, HHEX, FN1, ADAM11, LILRA4, PLIN3, SCAMP5, H1-0, GRK3, CLEC17A, MILR1, GFI1, VDR, EBF1, CPNE5, CSF1R, LOC124906010, FCRL2, DDX60L, CXXC5, CDHR2, PTPRO, COBLL1, CCDC50, CCL2, GARNL3, FOXP3, HES4, TOX, TGFB3, SLC22A17, TTYH3, PLXNB2, PDLIM7, SNX2, EBF4, XKRX

Column: 41467_2021_22312_MOESM4_ESM.xlsx-Supplementary_Table_2-Unnamed_40
Genes (506): MT-ND4L, MYO1E, COL19A1, RNASE1, KLRF1, BTK, RHEX, PLD4, PKIG, CD72, SLC2A6, LILRB4, FSCN1, EAF2, ZNF471, SCO2, CD19, TIMP1, ABHD1, RSAD2, FCRLA, CTSH, CD200, NMI, TDRD7, D2HGDH, SLC22A16, IFI27, OTOF, STAC3, MSR1, GBP1, TAFA2, TLE1, PHKA1, POU2AF1, LIMCH1, CORO2B, OAS1, MYD88, MYCL, LAP3, KCNA5, HAP1, RTP4, HOMER1, ZNF618, CD24, BLVRA, XAF1, ATP8B4, PDLIM7, C14orf132, EVPL, TRIM25, SP100, DMXL2, FOXP3, HELZ2, LY86, PSTK, HRH1, TPPP3, TLR7, VAMP1, SLC49A3, PACSIN1, LAMB2, ASPNAT, TIGIT, EPHB2, TRIM22, FAM149A, CLEC17A, RHOBTB2, SYNPO, ADAM22, GRN, SCRN1, JAKMIP3, CMPK2, KMO, VPREB3, GARNL3, HACD1, FRMD3, CD80, TNFRSF11A, DMD, APBB1, CCL2, SLC41A2, CXXC5, ANKRD33B, USP18, AKR1E2, TOMM7, CARNS1, SCT, TNFSF10, SIGLEC1, TRIO, SOAT2, TNS2, SPTBN4, RAB11FIP1, AXL, ABCA1, CDKN1C, SDC3, EPHA2, KDM1B, LRRC4, EBF1, NT5C3A, DLGAP1, MX1, RMI2, JADE3, CDC42EP2, EIF2AK2, NCF4, FCRL1, BANK1, PHACTR1, TLR5, SCN3A, MT-ND5, MT-ND4, DHX58, BCL2L14, TIGD3, TRPM4, ALOX5AP, CDK14, ICA1, MARCKS, NFKBIE, CD79A, IRF4, MT-ND1, CELA1, IRF7, IFITM3, DDX60L, KLHL14, MT-ATP8, FUCA2, IKZF4, SNX22, CTSL, CES1, LY6E, GKAP1, TTYH3, TYMP, NID1, SPATS2L, TMT1A, KIF5A, HS3ST1, IRF5, TSPAN13, PYCARD, CPED1, CNN3, ZFP28, KLHDC7B, COCH, YBX3, TCL1A, SLC31A2, JUP, ALOX5, NRP2, HLA-DOA, PPP1R17, DTX3L, MT-ATP6, PLSCR1, DLG2, TNS1, IFI44, RELB, MN1, GRK3, SLC22A17, DHRS9, TOR4A, MS4A1, HFE, TRNP1, LRRC32, GNB4, HERC5, RET, CCR4, MTHFD1L, FPR3, CTSZ, OAS2, SNX2, COBLL1, GCNT1, MILR1, PPP1R14A, NADK, PDCD1LG2, VAV3, PCYOX1L, RRAS, EMP1, FCRL5, SEMA3G, ADAP2, CXCL10, H2BC5, TCF7L2, IFI35, PYGM, PRMT2IP, NAMPT, ZNF860, LST1, IFI44L, FFAR2, SEPTIN3, GMPR, VDR, ARHGAP23, PLTP, TTC16, P2RY6, ZNF439, LGALS3BP, ZBTB46, PAFAH2, CASTOR2, ZNF846, CNP, JAG1, ITGAX, MX2, PIK3AP1, CHMP5, CKB, LYL1, LAIR2, RASGRP3, SMPD3, BST2, AKR1C2, CPNE5, ASPHD2, P2RY14, CD40, CASP5, SIGLEC6, LGALS9, RIGI, UBAP1L, PDK4, NRCAM, CD79B, MYOM1, GUCY1A1, DENND2A, NEXN, FBXO39, JCHAIN, HVCN1, TBC1D9, CLEC4F, GNA15, PARP9, MGLL, DENND5B, WDFY4, CSF2RB, IFI6, UBE2L6, MYOF, IL4I1, LRRK1, OSBPL10, OASL, MT-CYB, RAB7B, IFIT5, IFIT3, ISG15, IFIT2, FAAP24, FBXO15, ZNF69, SWAP70, BLNK, TLR10, WASF1, KCTD19, ZNF703, RAD51AP1, SCAMP5, KYNU, MT-ND2, PDZD2, LRRC3, TMEM154, TNFRSF10D, TNNT1, SRC, CTSF, SAMD9L, MRPS18B, BATF3, TOX, FMNL2, C3, SERPING1, CLNK, DPYSL4, VAV2, CDKN1A, SECTM1, ABTB2, TNFRSF21, TGFB3, BRCA2, FAM167A, PGAP1, MT-CO3, GGACT, CMTM6, LAMP3, STAT1, CORO1B, CTTNBP2NL, CNR2, CDON, IFI16, TNFRSF13C, TUBB6, HDAC9, DIPK1B, HMOX1, TP53I3, EPSTI1, EPB41L3, IFIH1, PHLDA2, PMP22, IKZF2, RETN, TNFSF13B, MYO7B, CIMAP1B, SPI1, COBL, ABCD1, TCN2, RASGEF1B, BIRC3, ASAP2, GAPT, TCF4, MRAS, DDX60, ADHFE1, FN1, MACROD2, SNX8, CST3, C5AR2, EPHB1, SPIB, CAPG, CDC42EP4, PCDH9, PLXNB2, ANKRD22, PLIN3, HES4, CACNA2D2, HRK, CCDC50, H1-0, TTC21A, MOXD1, PTPRO, SASH1, TGM2, SUOX, KCNH8, MT-ND3, TRIM36, ADAM11, HHEX, CHN1, PBX1, IGLL5, SAT1, CBFA2T3, CSF1R, P3H2, KLKB1, OAS3, NIBAN3, MTCL2, CHST2, MYO10, BCL11A, CLEC4C, PNOC, ZNF491, MT2A, MEF2C, LIF, PPM1J, CD8A, HERC6, TNFRSF4, CD22, DAPP1, PAX5, FCRL2, FGD2, PXDC1, IL1RN, SCIMP, RUFY4, APOBEC3A, BATF2, CCR1, GSN, GPBAR1, FAM229B, RARA, THRA, LYN, HLA-DMB, UNC93B1, ABCB4, IRF8, HESX1, LILRA4, PLCG2, CD180, CLCN4, FCGR2B, SORCS3, MS4A4A, FAM178B, COL9A2, ANO5, HSH2D, CDHR2, PSD3, ADAM28, APBA2, STAC, TRPM5, IFIT1, TNNI2, SLC15A3, XKRX, MOB3B, TKTL1, H2BC12, FKBP9, CCR3, KRT2, RUBCNL, SAMD9, RPS6KL1, HLA-DRA, SAMD4A, MZB1, WARS1, CD74, KHDRBS2, EML5, LY96, RAB39A, GCNT2, CXCL16, TENT5A, KLHL32, MROH8, LRP6, SH2B2, TASL, EBF4, CRYM, PARP14, FCER2, ANPEP, SLC29A1, CNTLN, LRRC25, GFI1, STAT2, NPDC1, ZNF608, PARP12, TMEM51, ZFP2

Column: 41467_2021_22312_MOESM4_ESM.xlsx-Supplementary_Table_2-Unnamed_42
Genes (313): IFIH1, SMC4, SAMD9L, TUBB6, SCRN1, SCN1B, CDCA5, TPX2, FAM43A, CMTM4, CDC25A, CEP126, ISG15, PCK2, NPDC1, TRIM7, SNX22, H2BC12, CENPE, MTHFD2, COL5A1, RIGI, CD24, WARS1, GPRC5B, NALF2, ZNF608, DNAI3, SEMA6C, EPHB2, ZFYVE9, IFIT2, CORO2B, TNFSF10, KNL1, GBP1, KIAA1217, CENPW, SAMD9, SETD7, HJURP, JAK2, EXT1, OTOF, RSAD2, ANLN, LAG3, FBXO39, SIGLEC1, MFAP3L, CTH, BST2, NCAPH, CENPN, PFKP, BIRC5, NUSAP1, KIF5C, CASP7, B3GNT8, KIT, DNMT3B, CISH, MAPK11, CENPF, CKAP2L, ORC1, CCNE2, MAP7D2, SPECC1, KANK3, RBM24, PGAP1, DACT1, PLCB1, DLGAP5, IFI44L, NKAIN1, ZC3H12D, BIRC3, ARL6IP5, FGD2, TOP2A, BRCA2, LTK, GOLGA7B, ZWINT, MCM4, PDCD1LG2, TMEM178B, SMAD1, SPC24, ADAM12, IRF4, TICRR, LGALS9, FANCI, OAS3, MCOLN3, E2F1, TEX14, HDGFL3, C1GALT1C1, TASL, PTPN13, SLC27A2, CDHR3, TMEM117, JPT1, ARAP3, GCNT2, DTL, FGF9, SCART1, MPPED2, ASF1B, CHRNE, ITSN1, XAF1, H2BC12L, HERC6, TEDC2, DTX3L, KCNIP4, E2F2, SSC5D, EIF2AK2, VLDLR, PHLDA3, HRK, RAB34, IFI27, TPM2, BRIP1, TPBG, TYMS, ERICH3, TRAT1, TRIM25, IFI35, UBE2C, LTBP2, CMPK2, PLK4, IFITM3, ANXA5, KIF18B, SQLE, ROR2, FCRL5, MX2, SPTLC2, PDE4B, BRSK1, TSPAN13, CCNB2, PLEKHA7, CXCR3, MARCHF10, RBBP8, KLHDC7B, CDCA7, EBF4, TANC2, PRSS22, CDYL2, MKI67, ASPM, PIM1, PNPO, ADAMTS10, CCNB1, IFIT3, MTHFD1L, DDX60L, RMI2, IFIT1, SPC25, TLR5, TYMP, KIF4A, HLA-DRA, IL1R1, SPATS2L, OAS2, H2AC6, MCAM, CDCA2, HES4, STAT1, SLC4A10, MELK, LAMP3, RAD51, ZNF532, NCAPG, B3GNT9, MYB, LAP3, DDIT4L, CEP55, EPSTI1, PLSCR1, AURKB, SPRY1, TLR7, OASL, SP140, IFI44, FABP5, FAR2, E2F7, PLPP2, TRIM22, HELZ2, THRA, COLQ, PSAT1, ESCO2, STIL, GBP4, PARP9, SOCS2, MAD2L1, MACROD2, MX1, UBE2L6, SGCD, KIF20A, CDHR1, CDC45, ECT2, HOXB7, LGALS3BP, MB21D2, FHL3, PAQR4, TSPOAP1, IL17RE, BMAL2, ANKRD6, CDK1, JUP, BUB1B, STAT2, OAS1, CIMAP1B, KIF11, MID2, FERMT2, MYBL2, TGFA, CDK14, CYP2E1, KLRB1, SLC22A31, RRM2, SIGLEC9, CEACAM1, PER3, SPSB1, PHACTR1, KLHL32, TBC1D30, CD74, DDX60, IRF7, SAPCD2, CLSPN, ETV7, FEZ1, DYNC2I2, FAM111B, P3H4, REC8, AFMID, TBC1D3D, UHRF1, HDX, CCNA2, FBXL8, NDC80, WWC2, IFI6, BCL2L14, LMNB1, RASGRP3, TK1, CYTH3, USP18, LY6E, SESTD1, DOCK7, FAAH, LGR4, NR1D1, GLB1L3, CEP15, PCNA, DAPP1, RORC, H1-0, GINS1, SESN1, LTBP1, FOXM1, ME1, KIF14, CDKN3, TMEM139, HERC5, CPNE5, H2AC11
